Paper: PMC13752312
Source: Rummagene, which extracts columns of genes from supplementary tables. Genes are given as human symbols even where the study used another organism, and not in the table's order.

Column: 41467_2026_77378_MOESM1_ESM.pdf-0-Gene
Genes (5): APOE, LILRB5, NLRP12, PARP1, SH2B3

Column: 41467_2026_77378_MOESM3_ESM.xlsx-Suppl_Dataset_2-Unnamed_3; 41467_2026_77378_MOESM6_ESM.xlsx-Figure_2_3_and_S1-Unnamed_3
Genes (365): ACTN4, ADA, ADAM23, ADGRE2, AGER, AGRN, AGRP, ALDH3A1, AMBN, AMN, ANGPT1, ANGPTL2, ANGPTL4, ANXA11, AOC1, ARHGEF12, ARNT, ARTN, ATP5IF1, AXIN1, B4GALT1, BACH1, BANK1, BCL2L11, BCR, BID, BSG, BTN2A1, BTN3A2, C1QA, CASP2, CCL11, CCL13, CCL17, CCL20, CCL21, CCL22, CCL23, CCL24, CCL25, CCL26, CCL28, CCL3, CCL4, CCL7, CCN2, CD160, CD200, CD200R1, CD22, CD244, CD276, CD4, CD40, CD40LG, CD48, CD58, CD6, CD70, CD79B, CD83, CD84, CDON, CDSN, CEACAM21, CEP164, CHRDL1, CKAP4, CLEC4A, CLEC4C, CLEC4D, CLEC4G, CLEC7A, CLIP2, CLSTN2, CNTNAP2, COL9A1, COLEC12, CRELD2, CRHBP, CRIM1, CRKL, CRLF1, CSF1, CSF3, CST7, CTRC, CTSC, CTSO, CXADR, CXCL1, CXCL10, CXCL12, CXCL14, CXCL17, CXCL3, CXCL6, CXCL8, CXCL9, DAG1, DAPP1, DBNL, DECR1, DFFA, DGKZ, DNAJA2, DNER, DNPH1, DPP10, EDAR, EGF, EGLN1, EIF4G1, EIF5A, ENAH, ENPP5, ENPP7, EPCAM, EPHA1, EPO, ERBB3, ESM1, F2R, FABP1, FABP9, FASLG, FCAR, FCRL2, FCRL3, FCRL6, FGF19, FGF2, FGF5, FIS1, FKBP1B, FLT3LG, FOXO1, FST, FSTL3, FXYD5, GAL, GALNT3, GBP2, GLOD4, GMPR, GOPC, GZMA, GZMB, HCLS1, HEXIM1, HGF, HLA-DRA, HLA-E, HPCAL1, HSD11B1, HSPA1A, ICA1, ICAM4, IDS, IFNG, IFNGR1, IFNLR1, IKBKG, IL10, IL10RA, IL10RB, IL11, IL12B, IL12RB1, IL13, IL15, IL15RA, IL16, IL17A, IL17C, IL17D, IL17F, IL17RB, IL18, IL18R1, IL1A, IL1B, IL1R2, IL1RN, IL2, IL20, IL20RA, IL22RA1, IL24, IL2RB, IL32, IL33, IL36R, IL3RA, IL4, IL4R, IL5, IL5RA, IL6, IL7, IRAK1, IRAK4, ISM1, ITGA11, ITGA6, ITGB6, ITM2A, JCHAIN, JUN, KLRB1, KLRD1, KRT19, KYNU, LAIR1, LAMA4, LAMP3, LAP3, LAT, LGALS4, LGALS9, LGMN, LHPP, LIFR, LILRB4, LRRN1, LSP1, LTA, LTBR, LTO1, LY6D, LY75, LY9, MANF, MAP2K6, MAPK9, MATN2, MEGF10, MEPE, MERTK, MGLL, MGMT, MILR1, MLN, MMP1, MMP10, MPIG6B, MVK, MYO9B, MZB1, NBN, NCF2, NCK2, NCLN, NCR1, NELL2, NFASC, NFATC1, NFATC3, NME3, NPPC, NRTN, NT5C3A, NTF3, NUB1, NUDC, OMD, OSCAR, OSM, PADI2, PAPPA, PARP1, PCDH1, PDGFB, PDLIM7, PGF, PIK3AP1, PKLR, PLA2G4A, PLAUR, PLXNA4, PNLIPRP2, PNPT1, PON3, PPP1R9B, PRDX3, PRDX5, PREB, PRELP, PRKAB1, PRKCQ, PROK1, PRSS8, PSIP1, PSMG3, PSPN, PTH1R, PTPN6, PTPRM, PTX3, RAB37, RAB6A, RABGAP1L, REG4, RGS8, ROBO1, SAMD9L, SCG3, SCGB1A1, SCGB3A2, SCGN, SCRN1, SELPLG, SERPINB8, SH2D1A, SHMT1, SIGLEC1, SIGLEC10, SIRPB1, SIT1, SKAP2, SLAMF1, SLAMF7, SLC39A5, SMOC2, SMPDL3A, SPINK4, SPINT2, SPON1, SPRY2, SRPK2, STX8, SULT2A1, TANK, TBC1D5, TFF2, TGFA, TGFB1, TIMP3, TLR3, TNF, TNFAIP8, TNFRSF11A, TNFRSF11B, TNFRSF13B, TNFRSF13C, TNFRSF14, TNFRSF4, TNFSF10, TNFSF11, TNFSF12, TNFSF13, TPP1, TPSAB1, TPT1, TRAF2, TREM2, TRIM21, TRIM5, VASH1, VEGFA, VEGFD, WAS, WFIKKN2, WNT9A, YTHDF3

Column: 41467_2026_77378_MOESM3_ESM.xlsx-Suppl_Dataset_3-Supplementary_Dataset_3_Protein-cancer_associations_from_cis-pQTL_exome-wide_genetic_score_analyses
Genes (260): ACTN4, ADA, ADAM23, AGER, AGRN, ALDH3A1, AMBN, AMN, ANGPTL2, ANGPTL4, ANXA11, AOC1, ATP5IF1, BACH1, BANK1, BCR, BSG, BTN2A1, BTN3A2, C1QA, CCL11, CCL17, CCL21, CCL22, CCL23, CCL24, CCL25, CCL26, CCL28, CCL3, CCL4, CCL7, CD160, CD200, CD200R1, CD22, CD244, CD276, CD4, CD40, CD40LG, CD48, CD58, CD6, CD70, CD79B, CD83, CDON, CDSN, CEACAM21, CHRDL1, CKAP4, CLEC4A, CLEC4C, CLEC4D, CLEC4G, CLEC7A, CLIP2, CLSTN2, CNTNAP2, COL9A1, COLEC12, CRELD2, CRHBP, CRIM1, CSF1, CSF3, CST7, CTRC, CTSC, CTSO, CXADR, CXCL1, CXCL10, CXCL12, CXCL6, DAG1, DAPP1, DBNL, DECR1, DFFA, DNER, DNPH1, DPP10, EDAR, EGF, ENPP5, ENPP7, EPCAM, EPHA1, EPO, ERBB3, F2R, FABP1, FABP9, FASLG, FCAR, FCRL2, FCRL3, FCRL6, FGF2, FGF5, FLT3LG, FXYD5, GAL, GALNT3, GMPR, GZMA, GZMB, HCLS1, HEXIM1, HGF, HLA-DRA, HLA-E, HPCAL1, HSD11B1, HSPA1A, ICAM4, IDS, IFNGR1, IFNLR1, IL10RA, IL10RB, IL12B, IL12RB1, IL15RA, IL16, IL17D, IL17F, IL17RB, IL18, IL18R1, IL1R2, IL1RN, IL20RA, IL22RA1, IL32, IL33, IL36R, IL3RA, IL4R, IL5RA, IRAK4, ISM1, ITGA11, ITGA6, ITGB6, ITM2A, KLRB1, KRT19, KYNU, LAIR1, LAMA4, LAMP3, LAP3, LGALS4, LGALS9, LGMN, LHPP, LIFR, LILRB4, LRRN1, LSP1, LTA, LTBR, LY6D, LY75, LY9, MATN2, MEGF10, MEPE, MERTK, METAP1D, MGMT, MLN, MMP1, MMP10, MVK, MYO9B, MZB1, NBN, NCF2, NCR1, NELL2, NFASC, NFATC1, NME3, NPPC, NT5C3A, NTF3, NUB1, OMD, OSCAR, PADI2, PAPPA, PARP1, PCDH1, PGF, PIK3AP1, PKLR, PLA2G4A, PLAUR, PLXNA4, PNLIPRP2, PON3, PRDX5, PRELP, PRKAB1, PROK1, PRSS8, PSMG3, PTH1R, PTPRM, REG4, ROBO1, SAMD9L, SCG3, SCGB1A1, SCGB3A2, SCGN, SCRN1, SELPLG, SERPINB8, SHMT1, SIGLEC1, SIGLEC10, SIRPB1, SLAMF1, SLAMF7, SLC39A5, SMOC2, SMPDL3A, SPINK4, SPINT2, SPON1, SPRY2, TFF2, TGFB1, TIMP3, TLR3, TNFAIP8, TNFRSF11A, TNFRSF11B, TNFRSF13B, TNFRSF13C, TNFRSF14, TNFRSF4, TNFSF10, TNFSF12, TNFSF13, TPP1, TPSAB1, TRAF2, TREM2, TRIM21, TRIM5, VEGFA, VEGFD, WFIKKN2, WNT9A

Column: 41467_2026_77378_MOESM3_ESM.xlsx-Suppl_Dataset_4-Supplementary_Dataset_4_Protein-cancer_associations_from_combined_cis-_and_trans-pQTL_exome-wide_genetic_score_analyses
Genes (345): ACTN4, ADA, ADAM23, ADGRE2, AGER, AGRN, AGRP, ALDH3A1, AMBN, AMN, ANGPT1, ANGPTL2, ANGPTL4, ANXA11, AOC1, ARHGEF12, ARNT, ATP5IF1, AXIN1, B4GALT1, BACH1, BANK1, BCL2L11, BCR, BID, BSG, BTN2A1, BTN3A2, C1QA, CASP2, CCL11, CCL13, CCL17, CCL20, CCL21, CCL22, CCL23, CCL24, CCL25, CCL26, CCL28, CCL3, CCL4, CCL7, CCN2, CD160, CD200, CD200R1, CD22, CD244, CD276, CD4, CD40, CD40LG, CD48, CD58, CD6, CD70, CD79B, CD83, CD84, CDON, CDSN, CEACAM21, CHRDL1, CKAP4, CLEC4A, CLEC4C, CLEC4D, CLEC4G, CLEC7A, CLIP2, CLSTN2, CNTNAP2, COL9A1, COLEC12, CRELD2, CRHBP, CRIM1, CRKL, CRLF1, CSF1, CSF3, CST7, CTRC, CTSC, CTSO, CXADR, CXCL1, CXCL10, CXCL12, CXCL14, CXCL17, CXCL3, CXCL6, CXCL9, DAG1, DAPP1, DBNL, DECR1, DFFA, DNAJA2, DNER, DNPH1, DPP10, EDAR, EGF, EGLN1, EIF4G1, ENAH, ENPP5, ENPP7, EPCAM, EPHA1, EPO, ERBB3, ESM1, F2R, FABP1, FABP9, FASLG, FCAR, FCRL2, FCRL3, FCRL6, FGF19, FGF2, FGF5, FIS1, FKBP1B, FLT3LG, FOXO1, FST, FSTL3, FXYD5, GAL, GALNT3, GBP2, GLOD4, GMPR, GOPC, GZMA, GZMB, HCLS1, HEXIM1, HGF, HLA-DRA, HLA-E, HPCAL1, HSD11B1, HSPA1A, ICA1, ICAM4, IDS, IFNG, IFNGR1, IFNLR1, IKBKG, IL10, IL10RA, IL10RB, IL12B, IL12RB1, IL15, IL15RA, IL16, IL17A, IL17C, IL17D, IL17F, IL17RB, IL18, IL18R1, IL1A, IL1B, IL1R2, IL1RN, IL20, IL20RA, IL22RA1, IL2RB, IL32, IL33, IL36R, IL3RA, IL4R, IL5RA, IL7, IRAK1, IRAK4, ISM1, ITGA11, ITGA6, ITGB6, ITM2A, JCHAIN, KLRB1, KLRD1, KRT19, KYNU, LAIR1, LAMA4, LAMP3, LAP3, LAT, LGALS4, LGALS9, LGMN, LHPP, LIFR, LILRB4, LRRN1, LSP1, LTA, LTBR, LY6D, LY75, LY9, MANF, MAP2K6, MAPK9, MATN2, MEGF10, MEPE, MERTK, METAP1D, MGLL, MGMT, MILR1, MLN, MMP1, MMP10, MPIG6B, MVK, MYO9B, MZB1, NBN, NCF2, NCK2, NCLN, NCR1, NELL2, NFASC, NFATC1, NFATC3, NME3, NPPC, NT5C3A, NTF3, NUB1, NUDC, OMD, OSCAR, OSM, PADI2, PAPPA, PARP1, PCDH1, PDGFB, PDLIM7, PGF, PIK3AP1, PKLR, PLA2G4A, PLAUR, PLXNA4, PNLIPRP2, PNPT1, PON3, PPP1R9B, PRDX3, PRDX5, PRELP, PRKAB1, PROK1, PRSS8, PSIP1, PSMG3, PSPN, PTH1R, PTPN6, PTPRM, PTX3, RAB6A, RABGAP1L, REG4, ROBO1, SAMD9L, SCG3, SCGB1A1, SCGB3A2, SCGN, SCRN1, SELPLG, SERPINB8, SH2D1A, SHMT1, SIGLEC1, SIGLEC10, SIRPB1, SIT1, SKAP2, SLAMF1, SLAMF7, SLC39A5, SMOC2, SMPDL3A, SPINK4, SPINT2, SPON1, SPRY2, SRPK2, STX8, SULT2A1, TANK, TBC1D5, TFF2, TGFA, TGFB1, TIMP3, TLR3, TNFAIP8, TNFRSF11A, TNFRSF11B, TNFRSF13B, TNFRSF13C, TNFRSF14, TNFRSF4, TNFSF10, TNFSF11, TNFSF12, TNFSF13, TPP1, TPSAB1, TRAF2, TREM2, TRIM21, TRIM5, VASH1, VEGFA, VEGFD, WAS, WFIKKN2, WNT9A, YTHDF3

Column: 41467_2026_77378_MOESM3_ESM.xlsx-Suppl_Dataset_5-Supplementary_Dataset_5_Protein-cancer_associations_from_Mendelian_randomisation_analyses
Genes (285): ADA, ADAM23, AGER, AGRN, AGRP, ALDH3A1, AMBN, AMN, ANGPT1, ANGPTL4, ANXA11, AOC1, B4GALT1, BANK1, BCR, BID, BSG, BTN2A1, BTN3A2, C1QA, CCL11, CCL13, CCL17, CCL20, CCL21, CCL22, CCL23, CCL24, CCL25, CCL26, CCL28, CCL3, CCL4, CCL7, CD160, CD200, CD200R1, CD22, CD244, CD276, CD4, CD40, CD40LG, CD48, CD58, CD6, CD70, CD79B, CD83, CD84, CDON, CDSN, CEACAM21, CKAP4, CLEC4A, CLEC4C, CLEC4D, CLEC4G, CLEC7A, CLIP2, CLSTN2, CNTNAP2, COL9A1, COLEC12, CRELD2, CRHBP, CRIM1, CSF1, CSF3, CST7, CTRC, CTSC, CTSO, CXADR, CXCL1, CXCL10, CXCL12, CXCL14, CXCL17, CXCL6, CXCL9, DAG1, DAPP1, DBNL, DECR1, DFFA, DNER, DNPH1, DPP10, EDAR, EGF, EGLN1, ENAH, ENPP5, ENPP7, EPHA1, EPO, ERBB3, ESM1, F2R, FABP1, FABP9, FASLG, FCAR, FCRL2, FCRL3, FCRL6, FGF2, FGF5, FIS1, FKBP1B, FOXO1, FST, FSTL3, FXYD5, GAL, GALNT3, GBP2, GMPR, GZMA, GZMB, HCLS1, HEXIM1, HGF, HLA-DRA, HLA-E, HPCAL1, HSPA1A, ICAM4, IDS, IFNGR1, IFNLR1, IL10, IL10RA, IL10RB, IL12B, IL12RB1, IL15RA, IL16, IL17C, IL17D, IL17F, IL17RB, IL18, IL18R1, IL1R2, IL1RN, IL22RA1, IL32, IL33, IL36R, IL4R, IL5RA, IL7, IRAK4, ISM1, ITGA11, ITGA6, ITGB6, ITM2A, KLRD1, KRT19, KYNU, LAIR1, LAMA4, LAMP3, LGALS4, LGALS9, LGMN, LHPP, LIFR, LILRB4, LRRN1, LSP1, LTA, LTBR, LY6D, LY75, LY9, MANF, MAPK9, MATN2, MEGF10, MEPE, MERTK, METAP1D, MGLL, MGMT, MILR1, MLN, MMP1, MMP10, MVK, MZB1, NBN, NCF2, NCR1, NELL2, NFASC, NFATC1, NME3, NRTN, NT5C3A, NTF3, NUB1, OMD, OSCAR, OSM, PADI2, PAPPA, PARP1, PCDH1, PGF, PIK3AP1, PKLR, PLA2G4A, PLAUR, PLXNA4, PNLIPRP2, PON3, PRDX3, PRDX5, PRELP, PROK1, PRSS8, PSMG3, PTH1R, PTPRM, PTX3, RAB6A, RABGAP1L, REG4, ROBO1, SAMD9L, SCG3, SCGB1A1, SCGB3A2, SCGN, SCRN1, SELPLG, SERPINB8, SH2D1A, SHMT1, SIGLEC1, SIGLEC10, SIRPB1, SLAMF1, SLAMF7, SLC39A5, SMOC2, SMPDL3A, SPINK4, SPINT2, SPON1, SPRY2, STX8, SULT2A1, TFF2, TGFA, TGFB1, TIMP3, TLR3, TNF, TNFAIP8, TNFRSF11A, TNFRSF11B, TNFRSF13B, TNFRSF13C, TNFRSF14, TNFRSF4, TNFSF10, TNFSF11, TNFSF12, TNFSF13, TPP1, TPSAB1, TRAF2, TREM2, TRIM21, TRIM5, VASH1, VEGFA, VEGFD, WFIKKN2, WNT9A

Column: 41467_2026_77378_MOESM3_ESM.xlsx-Suppl_Dataset_6-Supplementary_Dataset_6_Colocalisation_results_for_Mendelian_randomisation_associations_passing_Bonferroni_correction
Genes (7): CEACAM21, DAG1, GAL, MGLL, NME3, SPINT2, SPRY2

Column: 41467_2026_77378_MOESM3_ESM.xlsx-Suppl_Dataset_7-Supplementary_Dataset_7_Reverse_Mendelian_randomisation_results_for_significant_target_proteins
Genes (11): BCL2L11, CKAP4, CNTNAP2, FLT3LG, IL15, MSMB, NME3, PARP1, PGF, SPINT2, TNFRSF11A

Column: 41467_2026_77378_MOESM6_ESM.xlsx-Fig_4-Unnamed_1; 41467_2026_77378_MOESM6_ESM.xlsx-Fig_S4-Unnamed_1; 41467_2026_77378_MOESM6_ESM.xlsx-Fig_S4-Unnamed_2; 41467_2026_77378_MOESM6_ESM.xlsx-Fig_S5-Unnamed_3
Genes (6): BCL2L11, CKAP4, FLT3LG, IL15, PGF, TNFRSF11A

Column: 41467_2026_77378_MOESM6_ESM.xlsx-Fig_S2-Unnamed_1; 41467_2026_77378_MOESM6_ESM.xlsx-Fig_S3-Unnamed_1
Genes (6): BCL2L11, CNTNAP2, FLT3LG, IL15, PGF, TNFRSF11A

Column: 41467_2026_77378_MOESM6_ESM.xlsx-Fig_S6-Figure_S6_Protein_protein_interaction_network_among_EPIC_prostate_cancer_cases_diagnosed_more_than_seven_years_after_blood_collection
Genes (12): AGRN, CD79B, CKAP4, CLEC4A, COLEC12, FLT3LG, FSTL3, GZMA, IFNG, LGALS9, LIFR, PGF

Column: 41467_2026_77378_MOESM6_ESM.xlsx-Fig_S6-Unnamed_1
Genes (12): BCL2L11, CD79B, CKAP4, COLEC12, FSTL3, GZMA, IFNG, IL15, LGALS9, LIFR, PGF, TNFRSF11A

Column: 41467_2026_77378_MOESM6_ESM.xlsx-Fig_S7-Figure_S7_Protein_protein_interaction_network_among_EPIC_controls_matched_to_prostate_cancer_cases_with_more_than_seven_years_of_follow-up
Genes (9): AGRN, BCL2L11, CD79B, CKAP4, CLEC4A, COLEC12, FSTL3, IL15, TNFRSF11A

Column: 41467_2026_77378_MOESM6_ESM.xlsx-Fig_S7-Unnamed_1
Genes (12): BCL2L11, CKAP4, CLEC4A, COLEC12, FLT3LG, FSTL3, GZMA, IFNG, LGALS9, LIFR, PGF, TNFRSF11A
